Paper: PMC7686847
Source: Rummagene, which extracts columns of genes from supplementary tables. Genes are given as human symbols even where the study used another organism, and not in the table's order.

Column: 3012193.f2.docx-0-gene
Caption: Supplementary file 2 contains 173 differentially expressed genes including 84 upregulated and 89 downregulated genes and compares Hp-positive gastric cancer with Hp-positive atrophic gastritis  Click here for additional data file
Genes (124): A4GNT, ACER2, ADAMTS15, AGR3, AK4, AKR1C2, ALKAL1, AMPD1, ANGPTL6, ANKDD1B, ANO7, ANXA10, APOC1, AQP5, BCAS4, BHLHE22, C11orf86, CALHM4, CAPN8, CCBE1, CD300C, CELA3B, CHAD, CHGB, CHRM1, CLIC3, COL17A1, COL8A1, CRABP1, CRIP1, CST1, CTSE, CXCL1, CXCL17, CXCL2, CYP2C9, DMRTA1, EFS, EGR3, ETV2, FABP1, FAM3B, FCGBP, FGFBP1, FIGLA, FOXD1, FPR1, FUT9, G0S2, GALNT5, GAST, GATA5, GDF15, GKN1, GRIN2D, GUCA2B, GUCY1A2, HOXA10, HOXB6, HOXB9, HOXC6, HS3ST2, INSM1, IRX2, KCTD14, KRT20, LGALS2, LRRN1, LZTS1, ME1, MED12, MED18, MGP, MMP2, MSR1, MUCL3, MYL10, NMUR2, NRG4, ONECUT2, OSM, PCP4L1, PEX10, PGC, PHGR1, PLAAT2, PLCB2, PLEKHG5, PRSS33, RARRES1, RASL10B, REG1B, REP15, RFX2, RNF130, RNFT2, RXFP4, S100A8, SCGB2A1, SERPINA4, SHH, SHISAL2B, SLC26A5, SST, SSTR1, SULT4A1, SYNDIG1, SYT16, TACSTD2, TAF1C, TCN1, TEX35, TFF2, THBS4, TIAL1, TREM2, TRIB3, TRIM7, TRIOBP, UPK1B, VILL, VSIG2, VTCN1, ZNF319

Column: 3012193.f1.docx-0-gene
Caption: Supplementary file 1 contains 371 differentially expressed genes including 81 upregulated and 290 downregulated genes and compares Hp-positive atrophic gastritis with normal gastric mucosal tissues  Click here for additional data file
Genes (191): ABCG8, ACSL3, ADAP2, ADH6, AGTR1, AKAP13, AKT1, ALDH1A2, ANKRD33B, ANKRD45, APLF, AQP5, ARMCX3, ART3, ASCL2, ASNS, ATP13A2, BAALC, BIRC5, BOD1L2, C11orf86, C16orf82, C17orf78, CALCA, CALCR, CAMKK2, CCBE1, CCNB2, CCR7, CDC20, CDH23, CDH3, CDIN1, CDK2, CDX2, CENPL, CFAP107, CHGB, CHPF2, CLDN3, CLDN7, COCH, COL11A2, COQ6, CRIP1, CYBC1, CYP4F8, DACT2, DLK2, DNALI1, DOK3, DUOXA2, DYRK1A, EDF1, ENTREP3, ETV2, EXD1, FABP4, FAS, FGFBP1, FHL2, FOLR1, GAD2, GAST, GP2, GPC3, GZMK, HLA-DOA, HNRNPK, IL17RE, INPP5B, INSM1, IRX2, IRX5, KCNH2, KCNJ12, KCNJ4, KIF2B, KRTAP20-2, LCE3E, LIPF, LRFN1, MAPK8IP1, MAPT, MC2R, MED15, MED18, MFN2, MGA, MGAT1, MIIP, MMP10, MRGPRX4, MT1H, MTFMT, MYL10, MYOD1, NAGS, NECTIN1, NEK2, NMU, NPTX1, NTM, OGG1, OR2T6, PABIR2, PABPC1L2B, PAX3, PCDHB13, PCP4L1, PCSK1N, PDE1B, PDE8B, PDX1, PEX10, PGA3, PHF19, PIMREG, PLCB2, PLEKHG4, PLEKHG5, PNPLA3, POGLUT2, PRKCB, PRR20A, PRSS33, PTGER3, PTPRN, PTTG1, RAB3B, RAD21L1, RGS19, RIF1, RNF130, RNF152, RNF212, RNFT2, RTKN, RUSC2, RXFP4, S100A13, SAPCD2, SCG5, SFTPA1, SH3BP5L, SHISAL2B, SIGIRR, SIT1, SLAMF9, SLC22A24, SLC25A41, SLC30A10, SLC30A2, SLC35F1, SLC52A1, SLC67A1, SLC75A1, SLC7A4, SMAD3, SNAPC2, SPINK13, SPINK5, SST, SSTR2, SUMF2, SYNDIG1, TAF1C, TBC1D5, TBX5, TCEAL3, TEKTIP1, THAP1, THYN1, TMEM170B, TMEM82, TPSG1, TRIOBP, TRPM6, TSPAN4, TXNDC2, UBA1, ULK2, UPK1B, VIL1, VTCN1, WIPI2, WWTR1, XAGE1A, ZDHHC22, ZNF703, ZNF805

Column: BMRI2020-3012193.nxml--Gene_symbol
Caption: of 187 DEGs showed 88 upexpressed genes and 99 downexpressed genes in GC (Figure **2(b)**  (b) The five most significantly down- and upregulated DEGs in Hp-GA vs. Hp-GCGASTSSTSYT16UPK1BC11orf86MSR1C5orf38FOXD1NM_022658S100A8
Genes (8): C11orf86, FOXD1, GAST, MSR1, S100A8, SST, SYT16, UPK1B
